Paper: PMC9163061
Source: Rummagene, which extracts columns of genes from supplementary tables. Genes are given as human symbols even where the study used another organism, and not in the table's order.

Column: 41598_2022_13189_MOESM1_ESM.docx-1-ABL
Caption: As shown in Fig. **1**  Supplementary Information
Genes (30): APC ATR BRCA1 CCND2 CDKN2A CHEK1 CYP1A2 DPYD FGFR2 G6PD GNA11 HNF1A IL7R KIT MAP2K4 MDM4 MPL MYCN NPM1 PAX5 PIK3CG PIK3R2 PTCH2 RET SMAD2 SRC TERT TNFAIP3 TRAF7 VHL

Column: 41598_2022_13189_MOESM1_ESM.docx-1-BLM
Caption: As shown in Fig. **1**  Supplementary Information
Genes (30): AKT3 ASXL1 BCL2 CBL CDK4 CTNNA1 DDR2 ERBB4 ERCC3 FBXW7 FLT4 IGF2R KDM6A MAML1 MAPK1 MLH1 MTOR NF2 NOTCH3 PALB2 PGR PRDM1 RAF1 RSPO3 SETD2 SMO STK11 TP73 U2AF1 XRCC1

Column: 41598_2022_13189_MOESM1_ESM.docx-1-CRLF2
Caption: As shown in Fig. **1**  Supplementary Information
Genes (30): AKT1 AMER1 ARID1A AURKB CARD11 CDC73 CHEK2 CYP2D6 ERBB2 FLT1 GATA3 GNAQ IDH2 JAK2 MET MSH6 MYD88 NOTCH1 NTRK2 PDGFRB PIK3R1 PMS2 RAD50 ROS1 SMARCA4 STAT1 TOP1 TP53 TSHR WT1

Column: 41598_2022_13189_MOESM1_ESM.docx-1-ESR1
Caption: As shown in Fig. **1**  Supplementary Information
Genes (30): ABL2 AR ATRX BCOR BRCA2 CCND3 CDKN2B CYP2C19 EGFR ERG FGFR3 GATA1 HRAS INSR KLF4 MAP2K1 MED12 MRE11 NRAS PBRM1 PHF6 PIK3R5 PTEN RICTOR RUNX1 SMAD3 SRSF2 TET2 TSC1 VKORC1

Column: 41598_2022_13189_MOESM1_ESM.docx-1-H3F3A
Caption: As shown in Fig. **1**  Supplementary Information
Genes (30): ALK ATM AXIN1 BRAF CCND1 CDK6 CREBBP CTNNB1 DNMT3A ERCC1 FGFR1 FOXL2 GNAS IKZF1 KDR KMT2A MDM2 MYC NBN NOTCH4 PARP1 PTCH1 RB1 RPTOR SF3B1 SOCS1 SUFU TOP2A TPMT UGT1A1

Column: 41598_2022_13189_MOESM1_ESM.docx-1-MAP3K1
Caption: As shown in Fig. **1**  Supplementary Information
Genes (29): AKT2 ARID1B CASP8 CDH1 CEBPA CSF1R DAXX ERBB3 ERRFI1 FANCA FLT3 GLI1 IGF1R JAK3 MAP2K2 MITF MTHFR NOTCH2 NTRK3 PDK1 PIK3CA PPP2R1A RAD51 SMARCB1 STAT3 TGFBR2 TP63 TYMS XPC

Column: 41598_2022_13189_MOESM1_ESM.docx-1-NFE2L2
Caption: As shown in Fig. **1**  Supplementary Information
Genes (29): ACVR1B ARAF AURKA BAP1 BTK CCNE1 CYP2C9 EP300 ERCC2 EZH2 FGFR4 GATA2 GRIN2A IDH1 JAK1 KRAS MEN1 MSH2 NF1 NTRK1 PDGFRA PMS1 PTPN11 RNF43 RSPO2 SMAD4 STAG2 TSC2 WRN
